Paper: PMC12756033
Gene lists read by software from the paper's tables and supplementary files (Rummagene). Names were converted to human gene symbols, whatever the organism studied; row order is not kept.

Column: main.nxml-Table_1-Gene
Genes (8): CCR7, GAPDH, IL17A, IL2, IL4, MUC2, TFF3, TJP1
